Paper: PMC9269429
Gene lists read by software from the paper's tables and supplementary files (Rummagene). Names were converted to human gene symbols, whatever the organism studied; row order is not kept.

Column: pone.0271187.s001.xlsx-Spine_21-0335_Mean_hnsf_U; pone.0271187.s001.xlsx-Spine_22-4335_Mean_hnsf_U; pone.0271187.s001.xlsx-Spine_23-8335_Mean_hnsf_U
Caption: (XLSX)  Click here for additional data file
Genes (6): C2 C3 C4A C5 C6 C7
